Source: Rummagene, which extracts columns of genes from supplementary tables. Genes are given as human symbols even where the study used another organism, and not in the table's order.

Genes (14): CCKAR FOXA2 GCNA IGFBP3 KIF1A LDLRAD4 MAGEA2B MAGEA3 MAGEA6 MEI1 MUC3A PAH PI15 SLCO5A1
Column: 40510_2025_588_MOESM1_ESM.docx-0-Symbol

Genes (17): AMIGO2 AXIN2 CHRNA9 CSRP2 DACT1 EXOSC9 FZD8 LIMS1 LIMS3 LIMS4 LOC102723996 LTBP1 NALCN PRDX6 SERPINE2 SGK1 TPM1
Column: 40510_2025_588_MOESM1_ESM.docx-2-Symbol

Genes (20): ABRAXAS1 COL1A1 COL2A1 COL3A1 ERRFI1 FCSK FOSL1 HPX IL13RA1 PRSS1 PTGS2 RRM2 SLC2A1 SLC2A3 SMAD1 STC1 TGFB1 TK1 TMEM59 TPX2
Column: 40510_2025_588_MOESM1_ESM.docx-5-Gene_Name

Genes (15): APP COL1A1 COL1A2 COL6A1 CYP51A1 DCN FDFT1 FN1 FOSL1 GINS2 GINS3 GINS4 KIF2C PIAS3 PLAU
Column: 40510_2025_588_MOESM1_ESM.docx-7-Node1

Genes (14): COL1A2 COL3A1 COL6A2 FDFT1 FOSL2 GINS3 GINS4 PSEN1 SQLE STAT3 TGFB1 TPX2 VTN WDHD1
Column: 40510_2025_588_MOESM1_ESM.docx-7-Node2

Paper: PMC12537635
